Paper: PMC9549503
Source: Rummagene, which extracts columns of genes from supplementary tables. Genes are given as human symbols even where the study used another organism, and not in the table's order.

Column: JCMM-26-5054-s001.docx-0-SART1
Caption: levels were normalized to 18S rRNA levels. All primer sequences were listed in Table **S2**  Appendix S1  Click here for additional data file
Genes (7): LACC1 FREM2 P2RX7 ACADS CHRNA5 ALG1 IGF1R

Column: JCMM-26-5054-s001.docx-0-IL4R
Caption: levels were normalized to 18S rRNA levels. All primer sequences were listed in Table **S2**  Appendix S1  Click here for additional data file
Genes (7): PSMD7 SLC12A3 POU5F1B MC1R GPX4 CDK5RAP3 SULT1A1

Column: JCMM-26-5054-s001.docx-0-GDF15
Caption: levels were normalized to 18S rRNA levels. All primer sequences were listed in Table **S2**  Appendix S1  Click here for additional data file
Genes (7): COMT CYBRD1 DMAC2 ZNRF3 COL6A5 COL3A1 ATF4

Column: JCMM-26-5054-s001.docx-0-ADD1
Caption: levels were normalized to 18S rRNA levels. All primer sequences were listed in Table **S2**  Appendix S1  Click here for additional data file
Genes (6): CHD7 GHR NUDT6 OPRM1 HFE EDNRA

Column: JCMM-26-5054-s001.docx-0-TEK
Caption: levels were normalized to 18S rRNA levels. All primer sequences were listed in Table **S2**  Appendix S1  Click here for additional data file
Genes (5): FMR1 EMD COL15A1 HTR2C SLC27A4

Column: JCMM-26-5054-s001.docx-1-Gene
Caption: levels were normalized to 18S rRNA levels. All primer sequences were listed in Table **S2**  Appendix S1  Click here for additional data file
Genes (7): NRF1 MFN2 OPA1 TFAM MFN1 MFF FIS1
